Source: Rummagene, which extracts columns of genes from supplementary tables. Genes are given as human symbols even where the study used another organism, and not in the table's order.

Genes (6): DCN, SCX, COL3A1, GAPDH, COL1A1, TNC
Column: pone.0083734.pdf-5-Gene_Abbreviation

Paper: PMC3875481
